Paper: PMC8207517
Source: Rummagene, which extracts columns of genes from supplementary tables. Genes are given as human symbols even where the study used another organism, and not in the table's order.

Column: DataSheet_2.docx-2-Gene_Name
Caption: Click here for additional data file
Genes (94): GPR37 CREB5 CDH19 NINJ2 MIDN CNP SOX10 SLC6A9 RGS16 SOX8 SFTPC SH3RF3 PTCH2 DDIT4 WSCD2 LHX2 GRM2 KCNJ12 ANLN ENPP6 UGT8 GFAP TSHR ACOT12 FA2H RASSF2 MLC1 PLLP DST ALK LHFPL6 GPR139 SHH AQP4 SHANK3 TSPAN2 SCUBE1 HNRNPK ETNK2 TTYH2 PPP1R3C TSC22D3 TMEM52 HEBP2 ERMN HEPACAM ABI3BP DIRAS2 JCAD PDYN RASD1 TXNIP SLC28A3 GJC2 DCLK3 SAT1 PLP1 HAPLN2 ATF3 NT5E APOLD1 DIO3 SALL3 APOA1 TMEM278 GDPD4 GPR37L1 DAAM2 APOD GLUL VWC2L GASK1B LAMP5 ABCA4 ZC3H12A MBP HAO1 MAB21L2 STC2 PIPOX RASL11B ADAMTS1 OTOF SEPTIN5 HES4 KLF11 TNNC1 CNTN6 NAALAD2 IL10RA TH LGI3 KIAA1210 SNAI2

Column: DataSheet_2.docx-3-Gene_Name
Caption: Click here for additional data file
Genes (36): CALCA KCTD12 TLCD2 CLEC3B PPP1R1C SERPINB10 NPTX1 COL6A6 TMCC3 MLIP BHLHE41 GRIK2 TNFAIP2 CCNJL MZT2B MID1IP1 ARHGAP19 PRDM12 TAC1 PVALB SLC47A2 RND3 KCNA1 RNF19A RSPO3 TMEM179 RPRM ITIH2 KLF9 RFLNA SOX21 FST TEAD3 SNCA CD9 PTGFR

Column: DataSheet_2.docx-4-Gene_Name
Caption: Click here for additional data file
Genes (177): RALYL SSTR1 HAX1 ZBTB16 VNN1 CA8 AQP9 PLEKHA5 HSD17B4 GPX2 CYGB LOXL2 RET ENO2 CACNA2D3 MAFB KCNG1 CEMIP BSG SEC61A2 NT5DC3 TMOD1 MAF BMPER MT-CO1 CEBPD KLHDC8A CA4 CRYBA1 PTGER3 LRRC39 SPINT1 DMBX1 KMT2C ZNF341 SLC39A8 CTDSPL SHROOM2 PLTP MT-CYB HPS5 VAX1 LMAN1 EPB41L2 CCDC17 GUCY1A1 GAL3ST1 TSC22D3 RARRES1 UNC5A PSD2 DNAH3 PLA2G12B SLC33A1 XKRX DDIT4 MT-CO3 A2ML1 NMU NPY VWA5A SPTBN5 CHST1 ERICH6 DDOST TOX3 CALB1 NT5DC1 ELAPOR2 INAFM2 NCOR1 RASD1 CPNE9 RUNX2 ZFP36L2 MT-CO2 GALNT6 SSR1 CITED2 NWD2 ZNF395 COL17A1 PMM1 NHERF2 ADAMTS18 SLC1A4 CRELD2 QSOX1 FAM20B RAB31 KLHL30 CYBRD1 FAM174B SLCO2A1 NPNT LRTM2 SLCO2B1 FLRT1 TLCD1 MUC6 AK9 TF KLF15 MUC2 TMED2 P4HB ERO1B CALML4 TLCD4 FMN1 LIPA SLC35B1 ATP6V1G3 SLC38A7 NFKBIA SERPINB6 PCOLCE RIMBP2 FICD CALCRL LGALS2 G6PC2 PDC FAM161A FUT9 MC5R SLC9A2 HYOU1 ZBTB24 CD276 MYCN FXYD2 DYNC1I1 CKMT1A PDIA6 NEDD9 CLDN15 KRT7 CREG1 CACFD1 GPR139 ABCA1 SAMD11 ASIC4 CHD2 SLC26A4 GOT2 SOX2 LETM2 IAPP PI15 SPEG BACH2 XBP1 IL13RA2 MMP9 NDUFV1 SSR3 OSTC MMP13 SSR4 PNOC NIPAL3 COL10A1 PTPRR HMGCR MT-ND1 LACC1 SLC6A8 TRPM2 SSR2 VSIG1 PCDH8 FLVCR1 ACP3 DESI1 DENND11

Column: DataSheet_2.docx-7-Gene_Name
Caption: Click here for additional data file
Genes (24): KCNJ5 RGS2 SYT6 TTPA SYT12 APOH PMP22 GADD45B CITED2 PDK4 ZBTB16 APCDD1L GAS2L3 SESN1 CEBPD PMP2 LRRN3 S100B SLC39A12 GLDN PTGER3 OLIG2 VSTM2A CISH

Column: DataSheet_3.docx-0-Gene_Name
Caption: Click here for additional data file
Genes (91): TGFA LUC7L2 SLC7A10 ATF7 ADPRHL1 GRID2IP CDC37 ADIPOQ CCDC97 MATN2 POLR3H NR4A3 MIP ADSS1 LRRC2 ANXA13 KRT12 SRSF6 PRPF31 NAF1 CCL4 CCNT1 APLNR IFITM5 STX8 PRL CBLL1 TFEB TNNT2 IFI27L2 GTF2B HECTD3 ATP2A3 TBCCD1 DCAF10 CSRP3 TET3 JPH2 SUPT5H ESRRB RPS10 MB CRYAA CAMK2N2 RARRES1 SGF29 RPS6KB2 SNRPG PI16 MYOZ2 CDC42BPA ANKRD2 GHRHR FKBP10 ALB HPS1 MYH7B AFP NR2F2 IGSF9 PLA2G12B TFPT SMPX MLLT10 FAXDC2 CCDC42 RPL27 PYROXD1 VTA1 GPKOW ANKRD13D HAND2 VPS37C TECRL S1PR2 UBL5 CARNS1 FAM162B TCIRG1 SMG9 ATP5MG SULT1E1 PITX2 UHRF1 UNC45B MYNN DHRS4 SPARCL1 OBSL1 IKZF4 SCN4A

Column: DataSheet_3.docx-1-Gene_Name
Caption: Click here for additional data file
Genes (16): TTC1 CRADD APLF GK ORC3 SEC22A GTF2E1 RPS7 FBXW4 UFL1 KGD4 ZDHHC3 PHLPP2 ENO2 RBM34 PMCH

Column: DataSheet_3.docx-2-Gene_Name
Caption: Click here for additional data file
Genes (425): TUBB1 MACROH2A2 NEFM FZD7 GJC2 DLC1 SLC5A11 PPT1 GEM TMT1A FNTB NCAN ARHGEF37 PHLPP1 BCAN P2RY1 SLC6A9 MYH11 ALKBH5 CA2 SCHIP1 GAB1 SYNPO2 OPRD1 VCAN GLUL CNN1 FXYD6 CD55 GAREM2 GABRA4 GPR37L1 TPPP CUTA CHN2 COLEC12 FN3K SLC47A2 ASPA TRAF3 KCNJ12 PENK IGFBP5 CLU YJEFN3 CAV1 TBX18 OTP MEOX2 KCNJ10 APOH MFGE8 JCAD ARRDC2 CCN2 SLC8A3 RELN KIAA1671 ARHGEF26 GPRC5B KCNMB1 NPY PLLP CCK MOSPD2 COL7A1 SMOX VSTM4 OTUD1 SLC32A1 PRIMA1 SOX21 NDNF CSPG5 HEYL FBLN1 PAQR8 RASL12 GPC4 SEMA3D CDH4 NDRG1 HRH1 CARTPT GLRA2 SLC6A8 KIAA0040 ZNF385D GDPD4 GHRH STMN1 LYPD6 S100B DIRAS2 NBL1 SH3RF3 SARDH DES GASK1B EGF NDE1 ERMN CRHR1 WNT6 MARCHF8 POU3F3 RBPMS2 SHH F3 AQP3 NDP MRPL40 SLC6A7 RHBDF1 MLLT11 GJA1 PIK3C2G HAO2 SLC5A7 TNNC1 CD151 SLC43A2 PMP22 PAX3 MBP ASPN SLAIN1 PCP4L1 KCNT1 SHANK3 HTR1A AGBL3 STMN4 C1QTNF2 PHGDH PTGDS PREPL SFXN5 RHOB NPY2R ASAP2 SEPTIN5 FCHO2 SPON1 FMOD PRDM6 QKI SLC1A2 CDH9 TBX22 SDC2 LTC4S WNT7B FBLN5 KCNA6 SFTPC NECAB1 HPGDS ERBB4 CDC42BPA STK17A GPR37 SOX8 SUSD3 VIP CLIC4 SERPIND1 HMOX1 SLC2A1 TJP2 CARNS1 RAB30 MEGF10 CALCR TMEM278 PMP2 PFKFB3 STARD9 NARF CSRP1 PLCL2 PAQR7 TAL1 ITIH2 SNCA TAGLN CREB5 DYSF GLDN STON2 FAT3 HSPA8 SLC4A4 MYO16 ARHGAP19 ZIC1 ZIC2 PGM5 NTN4 MPP2 GJB1 EIF4E3 MMD2 SPECC1 COCH LRRN4 ATP1B4 FAR2 MLC1 RFLNA CDH10 PRDM12 ARID3B TRIM3 CNP PNOC ISLR2 RFX4 CRYM ITGB8 NKD1 CITED2 CLDN11 SLC6A12 LHX2 GPT2 CNIH3 OLIG2 PPP1R17 DDIT4 GFAP CHRD CYP39A1 MSX1 RAPGEF5 UBE2H PPP2R2B SECISBP2L H1-0 SPART TMEM119 SLC44A5 CDHR2 AQP4 EMC6 TAC1 TMEM81 OMG PIPOX LMCD1 CDH19 SLCO1B1 CACNG4 CACNG5 WDR72 URM1 SLC13A5 GRM5 WNT11 SHISAL2A POU3F2 VWA1 SCN4B CDKN1A FA2H FRMD5 TSHR DUSP16 ANK1 DBNDD2 MAP4 ACE2 FBXO32 UGT8 GABRA2 RASGRP3 PTX3 KLHL32 SLC12A2 INF2 FECH GABRA3 PLTP PCDH8 TFAP2A TESC SMURF1 DAAM2 GMNC TIPE3 SGK1 AHSG FAM124A SLC25A37 NIBAN1 GCOM1 WIF1 BMP2 HEPACAM OSGIN1 ENTPD2 AFAP1L2 TTLL7 KCNK5 ADAP1 MKX BIRC7 ARL4C ACOT12 RASL10B CBLN2 AMER2 OTUD7B ZEB2 GPR137C ELFN2 VCAM1 SLIT1 SWAP70 ETNK2 NR2E1 LLGL1 CKS2 VWC2 SLC13A3 HEBP2 LDHA MOXD1 ADD1 APOD TMPRSS3 RRAD RGS8 ALKBH1 PRELP SCD ENPP2 SLC1A3 NMNAT3 EDIL3 GPM6B COL9A2 APOA1 COL28A1 KIFBP HAPLN2 EEF2K PRAG1 SMO CNTN2 HEMGN VMP1 SNCG FILIP1 AIFM3 SLC38A4 RBM38 NPTX2 IGFBP2 SLC9A8 FAM181B KIF18B NTRK2 SMTN JMJD6 GULP1 ADD2 RASSF2 CCNJL FGD6 DMRTA2 VIM NT5E SOX10 GPR17 NINJ2 STAR COMT CAMKV TIMP4 STBD1 SLC27A1 ADAM11 SDC4 FABP7 LY75 TMBIM4 AMFR RCAN2 GGT1 ADIPOR2 GP1BB SCRG1 NTS ENO1 TTYH2 BMP10 ADCYAP1R1 CSPG4 ZIC4 KIAA1210 BCAS1 AGT TMEM125 ID4 DUSP10 SLC45A3 NET1 ITPKA NEMP2 RNF19A CDC42EP4 NKX6-2 FMNL2 BAIAP2 NES NKAIN2 RUBCNL WBP4 ENPP6 PADI3 ANLN APCDD1L ZIC3 CD38

Column: DataSheet_3.docx-3-Gene_Name
Caption: Click here for additional data file
Genes (61): DPP4 CCP110 ZBTB49 RASL11B ELOVL7 FHL1 MYF6 GJD2 AP5M1 AUTS2 NR2F2 SAT1 KNDC1 ZBTB18 TRDN ADAMTS1 RNF19B ZSWIM6 PCMT1 RNF38 USP2 PPP2R3C RENBP ACTN4 CCDC174 SHOX2 MYL10 CHMP2B MYOM1 IKZF4 HSPB1 NAA60 TMEM182 NEB KLF9 CD36 NXPH1 PITPNB MYOZ1 PVALB DAB2IP CCDC138 H3-5 GHSR SCN9A SPRY1 DUSP5 GPR34 ASCL1 PCSK1 TNNI2 MYLK4 TMOD1 G0S2 DUSP1 ABRAXAS1 SYT2 CPO ZNF827 DUSP29 GNPDA2

Column: DataSheet_1.docx-0-Gene
Caption: 71, and 209 in the gonads (females 208, males 2) ( Figure 3 ; **SI 2: Tables 1–6**)  Click here for additional data file
Genes (5): PTGER3 CISH ZBTB16 CEBPD KCNJ5

Column: DataSheet_1.docx-1-Gene
Caption: 71, and 209 in the gonads (females 208, males 2) ( Figure 3 ; **SI 2: Tables 1–6**)  Click here for additional data file
Genes (7): KLF9 ZBTB16 KCNJ5 PVALB CEBPD CISH PTGER3

Column: DataSheet_1.docx-2-Gene
Caption: 71, and 209 in the gonads (females 208, males 2) ( Figure 3 ; **SI 2: Tables 1–6**)  Click here for additional data file
Genes (69): PIPOX GPR37 PLLP TNNC1 SEPTIN5 PMP22 LHX2 SLC6A9 TTYH2 APOD GLDN HEBP2 HAPLN2 APOH AQP4 APOLD1 ANLN DDIT4 HES4 GJC2 CDH19 KCNJ12 GFAP APOA1 ACOT12 TMEM278 CNP GLUL SFTPC CITED2 DAAM2 ERMN KCNJ5 TSHR HEPACAM ETNK2 ATF3 SHANK3 JCAD SH3RF3 CEBPD CREB5 GDPD4 CISH GASK1B GPR37L1 PMP2 MBP S100B PLP1 FA2H GPR62 NT5E SNAI2 PTGER3 UGT8 RASSF2 ENPP6 ZBTB16 SOX8 KIAA1210 MLC1 OLIG2 DIRAS2 SHH TSC22D3 APCDD1L SOX10 NINJ2

Column: DataSheet_1.docx-3-Gene
Caption: 71, and 209 in the gonads (females 208, males 2) ( Figure 3 ; **SI 2: Tables 1–6**)  Click here for additional data file
Genes (24): CEBPD CALML4 MMP9 BMPER VNN1 CCDC17 PI15 CKMT1A HPS5 MMP13 SLC26A4 TSC22D3 FLRT1 CA4 RALYL FAM161A ABCA1 SLC9A2 SPTBN5 IL13RA2 MUC2 LGALS2 A2ML1 LACC1
